Paper: PMC11961884
Gene lists read by software from the paper's tables and supplementary files (Rummagene). Names were converted to human gene symbols, whatever the organism studied; row order is not kept.

Column: Table1.docx-0-Gene
Genes (6): SREBF1, G6PC1, CPT1A, SCD, FASN, PCK1
